Gene lists read by software from the paper's tables and supplementary files (Rummagene). Names were converted to human gene symbols, whatever the organism studied; row order is not kept.

Genes (64): AHR, ALOX5, AR, BCL2, BIRC5, CASP3, CASP8, CASP9, CAV1, CCNB1, CCND1, COL3A1, CRP, CTSD, CYCS, CYP1A1, CYP3A4, DIO1, EGFR, EIF6, ELK1, ERBB2, ESR1, ESR2, F7, FOS, FOSL1, GSK3B, GSTM1, GSTP1, HIF1A, HSF1, HSPB1, ICAM1, IGF2, IGFBP3, IKBKB, IL6, IRF1, MAPK8, MCL1, MYC, NFE2L2, NFKBIA, NOS3, NOX5, NR1I3, NR3C1, PARP1, PGR, PLAU, PON1, POR, PPARG, PRKCA, PTGER3, PTGS1, RELA, RUNX2, SELE, TEP1, TP63, VCAM1, VEGFA
Column: mmc1.docx-1-Symbol
Caption: Multimedia component 1

Paper: PMC7773973
